Paper: PMC13677282
Gene lists read by software from the paper's tables and supplementary files (Rummagene). Names were converted to human gene symbols, whatever the organism studied; row order is not kept.

Column: v1.xml-TABLE_2-Gene
Genes (13): MT-ATP6, MT-ATP8, MT-CO1, MT-CO2, MT-CO3, MT-CYB, MT-ND1, MT-ND2, MT-ND3, MT-ND4, MT-ND4L, MT-ND5, MT-ND6
